Paper: PMC12884746
Source: Rummagene, which extracts columns of genes from supplementary tables. Genes are given as human symbols even where the study used another organism, and not in the table's order.

Column: ADVS-13-e13286-s001.docx-2-Antibody
Genes (15): CD44 CD63 CD81 CD9 EEA1 FAP GAPDH MYC SERPINE1 SMAD2 SMAD3 TGFBI TGFBR1 THBS1 TNFAIP6
